Paper: PMC5762365 (part 1 of 13)
Gene lists read by software from the paper's tables and supplementary files (Rummagene). Names were converted to human gene symbols, whatever the organism studied; row order is not kept.

Column: oncotarget-08-111866-s007.xlsx-Sk_invasion_tumor_cell-ID; oncotarget-08-111866-s007.xlsx-Sk_invasion_tumor_cell-Genes_in_dataset
Caption: in the ven diagram. The results of an IPA analysis presented in Figure 5D (**Supplementary Table 12**)
Genes (18): ADM, ANXA1, AXL, BCAR3, BDNF, DOCK1, EGFR, ETS1, IRS2, JUN, MAP4K4, PRKCA, PRKCE, SDC4, SEL1L, SLC2A1, SPRY2, TIAM1

Column: oncotarget-08-111866-s007.xlsx-Skhep1_unique_proli_tumor_cell-ID; oncotarget-08-111866-s007.xlsx-Skhep1_unique_proli_tumor_cell-Genes_in_dataset
Caption: in the ven diagram. The results of an IPA analysis presented in Figure 5D (**Supplementary Table 12**)
Genes (77): ADGRG1, ADM, AFAP1, AFAP1L2, AGO1, AHNAK, ANXA1, ARFGAP3, ARHGAP33, AXL, BCAR3, BDNF, BHLHE40, CAMK2N1, CAMKK2, CDC73, CDCA7L, CMIP, DNAJB1, DNM1L, DOCK1, E2F7, EGFR, EGLN1, EMP1, EP400, ERCC2, ETS1, EXT1, FBXW8, GRB10, HDGFL3, IFT122, INPP4B, IRS2, ITGA6, JUN, KIF3C, LARP1, LPIN1, LRRFIP1, MAP4K4, MCM10, MED31, MIER1, NRDC, NUB1, PIP4K2A, PLCE1, PPP1R15A, PRKCA, PRKCE, PTPN14, PTPRF, RABEP1, RNF2, RNF20, SDC4, SEL1L, SEPTIN6, SH3KBP1, SLC2A1, SMAD5, SPRY2, SPTBN1, STK24, STK3, SWAP70, TCOF1, TIAM1, TIMELESS, TOP1, TP53BP2, USP22, WRN, ZBTB18, ZNF268

Column: oncotarget-08-111866-s007.xlsx-commom_proliferation-gene_id
Caption: in the ven diagram. The results of an IPA analysis presented in Figure 5D (**Supplementary Table 12**)
Genes (34): ACP1, AHCY, ARF6, ATAD2, CDC6, CDK4, CEP131, CFDP1, CUL1, DNAJB6, DUSP12, DYNC1H1, EBNA1BP2, GNAS, GPX1, H3-3B, HNRNPA1, ILKAP, MCM3, MYC, NFIL3, PEMT, PGRMC1, PHC2, PPP1CC, RAN, RASSF1, RNF126, SAE1, SRSF1, SRSF3, SUMO3, TAF4, TCF19

Column: oncotarget-08-111866-s007.xlsx-commom_proliferation-Gene_name
Caption: in the ven diagram. The results of an IPA analysis presented in Figure 5D (**Supplementary Table 12**)
Genes (33): ACP1, AHCY, ARF6, ATAD2, CDC6, CDK4, CEP131, CFDP1, CUL1, DNAJB6, DUSP12, DYNC1H1, EBNA1BP2, GNAS, GPX1, HNRNPA1, ILKAP, MCM3, MYC, NFIL3, PEMT, PGRMC1, PHC2, PPP1CC, RAN, RASSF1, RNF126, SAE1, SRSF1, SRSF3, SUMO3, TAF4, TCF19

Column: oncotarget-08-111866-s007.xlsx-HepG2_unique_proli_tumor_cell-ID; oncotarget-08-111866-s007.xlsx-HepG2_unique_proli_tumor_cell-Genes_in_dataset
Caption: in the ven diagram. The results of an IPA analysis presented in Figure 5D (**Supplementary Table 12**)
Genes (85): ACD, ACTG1, AGT, AKIRIN2, ALDH1L1, ALDOA, ARRB1, AXIN1, B4GALT2, BSG, C3, CACFD1, CD151, CENPB, CGREF1, COMT, CSK, CSNK2A1, CST3, CTSC, CWC27, DAXX, DNAJA1, DNAJB2, EID2, EPN1, FBXO2, GPRC5C, GPX3, GPX4, GRK2, HDAC3, HES6, HNRNPAB, HPN, HS6ST1, ICAM3, IDH2, IQGAP2, IRX3, LRP5, LRPAP1, MAP2K3, MDK, MGAT1, NFKB1, NFKBIB, NHERF1, NHERF2, NRF1, NUBP1, PDIA5, PFN1, PKN1, POR, PPM1G, PRR5, RNF10, SCAMP3, SERPINA1, SERPINH1, SGK1, SH2B3, SLC19A1, SLC39A4, SMARCB1, SMOX, SOX13, ST3GAL2, TBC1D24, TGFBI, TGIF2, TNFRSF1A, TOP1MT, TPM3, TRAF2, TRIM27, TUSC2, UBC, UBE2I, UBE2J2, UBE2L3, UBE2L6, USP7, YWHAQ

Column: oncotarget-08-111866-s005.xlsx-Skhep1_hypometh_expup-gene_id
Caption: cells and 1233 in SKhep1 cells are both hypermethylated and downregulated relative to NorHep (**Supplementary Table 10**)
Genes (2049): AAR2, AARS2, AASS, ABCA1, ABCB8, ABCC2, ABCE1, ABCF1, ABHD12, ABHD2, ABHD5, ABI2, ABL1, ABL2, ABR, ABT1, ACAT2, ACD, ACOT7, ACTB, ACTG1, ACTN1, ACTR10, ADAM19, ADAM22, ADARB1, ADGRG1, ADGRG6, ADM, ADORA2B, ADPRS, ADRM1, ADSL, ADSS2, AEBP2, AEN, AFAP1, AFAP1L2, AGK, AGO1, AGO2, AGPS, AHNAK, AHNAK2, AHRR, AIRIM, AJUBA, AKAP10, AKIP1, AKR1B1, ALCAM, ALG13, ALKBH8, AMMECR1, AMMECR1L, AMOTL2, AMZ2, ANGPTL4, ANKLE2, ANKRD11, ANKRD13A, ANKRD26, ANKRD40, ANKRD50, ANKRD52, ANP32B, ANTXR2, ANXA1, AP1B1, AP1M1, AP1S2, AP2B1, AP3B1, AP3M2, AP3S1, APBB2, APEX2, APLP1, APOB, APOBEC3C, APOL6, ARAP3, ARF6, ARFGAP2, ARFGAP3, ARHGAP10, ARHGAP17, ARHGAP18, ARHGAP21, ARHGAP29, ARHGAP33, ARHGDIA, ARHGEF1, ARHGEF19, ARHGEF2, ARHGEF28, ARHGEF7, ARID1A, ARID1B, ARID2, ARL13B, ARL2BP, ARL4A, ARL4C, ARMC8, ARMCX3, ARMCX5, ARPC2, ARSK, ARV1, ASAP1, ASAP2, ASB1, ASB8, ASCC2, ASL, ASNS, ASXL1, ATAD2, ATAD5, ATF1, ATF6B, ATG12, ATG7, ATIC, ATL3, ATN1, ATP2B4, ATP5F1B, ATP5MG, ATP5MJ, ATP6V0E2, ATP6V1D, ATP8B1, ATP8B2, ATP9A, ATR, ATXN10, ATXN2L, AURKA, AURKAIP1, AURKB, AXL, B4GALT2, BACH1, BAG6, BANF1, BARD1, BAX, BAZ1B, BBS10, BBX, BCAP29, BCAP31, BCAR3, BCL10, BCL7C, BDNF, BEX3, BHLHE40, BICRA, BIRC2, BIRC6, BIVM, BLMH, BLOC1S2, BLTP3A, BLZF1, BMAL2, BMPR2, BMS1, BNIP1, BNIP3L, BOK, BPTF, BRCA2, BRMS1, BST2, BTBD10, BTBD3, BTF3, BTG3, BTN2A1, BTN3A2, BUB1B, BUB3, BUD31, BYSL, BZW1, C10orf88, C11orf68, C12orf43, C12orf75, C17orf75, C18orf54, C19orf12, C19orf47, C1QBP, C1orf35, C1orf52, C21orf58, C2CD5, C6orf47, C6orf62, C8orf33, CABLES1, CACYBP, CAD, CALCOCO2, CALD1, CAMK2N1, CAMKK2, CAMTA2, CAP1, CAPG, CAPN10, CAPN2, CAPZB, CARS1, CASC3, CASK, CASKIN2, CASP8, CAST, CAV1, CAV2, CAVIN1, CBFB, CBLL1, CBX3, CBX5, CC2D1B, CCDC124, CCDC22, CCDC47, CCDC50, CCDC59, CCDC71L, CCDC80, CCDC85B, CCDC86, CCDC88A, CCDC93, CCDC9B, CCM2, CCN1, CCNB1, CCND1, CCNE1, CCNJ, CCNY, CCP110, CCSAP, CCT4, CD151, CD44, CD59, CD63, CD74, CDC16, CDC20, CDC27, CDC42, CDC42EP1, CDC42EP3, CDC5L, CDC6, CDC73, CDCA3, CDCA7L, CDK11B, CDK12, CDK16, CDK17, CDK2AP1, CDK4, CDK6, CDKN1A, CDKN2C, CDT1, CDV3, CDYL, CEBPZOS, CELF1, CELSR3, CENPA, CENPB, CENPF, CENPH, CENPI, CENPM, CENPN, CENPT, CENPV, CENPW, CEP120, CEP131, CEP135, CEP152, CEP170, CEP295, CEP350, CEP63, CEP70, CEP72, CEP89, CERS2, CETN2, CFAP20, CFAP36, CFDP1, CFLAR, CGAS, CGGBP1, CHAC1, CHAF1B, CHAMP1, CHCHD2, CHCHD5, CHCHD6, CHD1L, CHD3, CHD9, CHEK1, CHIC2, CHMP1A, CHMP4B, CHORDC1, CHPT1, CHTOP, CIT, CITED2, CKAP2L, CKAP4, CLASP1, CLCN5, CLIC1, CLIC4, CLINT1, CLIP4, CLMP, CLPB, CLPTM1L, CLSPN, CLTB, CMIP, CMPK1, CMSS1, CMTM3, CMTR1, CNIH4, CNOT1, CNPPD1, CNPY3, CNTROB, COA1, COG1, COIL, COL13A1, COL18A1, COL4A2, COMMD1, COMMD5, COMMD9, COP1, COPRS, COPS3, COPS7A, COPS9, COPZ1, COQ2, CORO1C, COTL1, COX14, COX7A2L, CPEB2, CRACR2A, CRADD, CRCP, CREB1, CRELD2, CRK, CROT, CRTC3, CRYZL1, CSGALNACT2, CSNK1D, CSPP1, CSTF2, CSTF2T, CTDNEP1, CTHRC1, CTNNA1, CTNNBL1, CTPS1, CTSB, CTSZ, CTU2, CUEDC1, CUL4B, CUTA, CXCL2, CXXC1, CXorf38, CYB5R2, CYB5R3, CYB5R4, CYBRD1, CYCS, CYFIP2, CYLD, CYP20A1, CYREN, CZIB, DAGLB, DARS1, DAXX, DBF4B, DCAF1, DCAF4, DCK, DCLRE1B, DCLRE1C, DCP1B, DCPS, DCTN3, DDAH2, DDB1, DDX10, DDX18, DDX20, DDX21, DDX31, DDX41, DDX42, DDX49, DDX50, DDX51, DDX6, DENND1B, DENND3, DENND5A, DENND5B, DEPDC1, DEPDC1B, DGKA, DHX16, DHX33, DHX35, DHX37, DHX9, DIP2C, DLAT, DMKN, DMPK, DNA2, DNAAF5, DNAH14, DNAJA1, DNAJB1, DNAJB2, DNAJB6, DNAJC2, DNAJC6, DNM1L, DNMBP, DNMT1, DNPEP, DOCK7, DPAGT1, DPH1, DPY19L1, DPYSL2, DRAM1, DRC9, DSN1, DST, DTD1, DTD2, DTL, DTNBP1, DTX2, DUSP12, DUSP23, DUSP3, DVL2, DYNC1H1, DYNC1I2, DYNC2H1, E2F1, E2F4, E2F7, EBNA1BP2, EBP, ECI2, ECSIT, EDN1, EED, EEF1B2, EEIG2, EFEMP2, EFHC1, EFHD2, EGFR, EGLN1, EHBP1L1, EHD1, EHD2, EIF1B, EIF2AK4, EIF2B1, EIF2B2, EIF2B3, EIF3A, EIF3B, EIF3E, EIF3G, EIF3H, EIF3I, EIF3L, EIF4H, EIF5, EIF5A, EIF5AL1, EIF5B, EIF6, ELAC2, ELF4, ELK3, ELL2, ELOVL1, ELP3, EME1, EMP1, EMP3, ENTPD1, ENTPD7, EOGT, EP400, EPG5, EPN1, EPS15, EPS15L1, EPS8, ERC1, ERCC2, ERCC3, ERCC6L, ERGIC1, ERI1, ERI3, ESD, ESPL1, ESYT2, ETHE1, ETS1, ETV4, EVI5, EWSR1, EXO1, EXOC1, EXOC2, EXOC6B, EXOC7, EXOSC10, EXOSC5, EXOSC6, EXOSC7, EXT1, EXTL3, EYA3, EZH1, F3, FADS1, FAM107B, FAM111B, FAM167A, FAM174B, FAM204A, FAM20B, FAM20C, FAM241B, FAM32A, FAM50A, FANCA, FANCE, FANCF, FANCG, FANCI, FANCM, FARP1, FARSA, FARSB, FAS, FASN, FASTKD4, FBXL18, FBXO25, FBXO4, FBXW8, FCHSD2, FDPS, FER, FEZ2, FGFR1, FHIP2A, FHL2, FHOD1, FICD, FIGNL1, FJX1, FKBP10, FKBP11, FKBP2, FLCN, FLNA, FLNB, FLNC, FLOT1, FMNL1, FMNL3, FMR1, FN1, FN3KRP, FOSL1, FOSL2, FOXJ2, FOXJ3, FOXK2, FOXN2, FOXP1, FRA10AC1, FRG1, FRMD6, FSTL3, FTSJ1, FXYD5, FYTTD1, FZD2, G3BP1, G6PC3, GADD45A, GALNT2, GAPDH, GART, GAS2L1, GBF1, GCFC2, GCN1, GCNT2, GDAP1, GDF15, GDI2, GEMIN5, GEMIN6, GEMIN7, GGH, GID4, GINS2, GINS3, GIPC1, GLO1, GLRX3, GLTP, GMEB2, GMNN, GMPPA, GMPS, GNA12, GNA13, GNAI2, GNAI3, GNAS, GNB1, GNB2, GNG12, GNG5, GOLGA3, GOLGA7, GON4L, GORASP2, GOSR1, GPAA1, GPATCH2, GPATCH4, GPATCH8, GPD2, GPHN, GPN1, GPN2, GPR176, GPRASP3, GPRC5A, GPSM2, GPX1, GRAMD2B, GRWD1, GTF2A1, GTF2F2, GTPBP10, GTSE1, GUK1, GULP1, GUSB, GYG1, GZF1, H1-0, H3-3B, H3-5, HACD1, HARS2, HAUS5, HAUS8, HBEGF, HCCS, HCFC1, HDAC7, HDGFL3, HEATR6, HEBP1, HECTD4, HEG1, HERC2, HERPUD2, HGS, HIBCH, HIKESHI, HILPDA, HIPK1, HIPK2, HIRIP3, HIVEP1, HJURP, HK1, HK2, HLA-DMA, HMGA1, HMGN1, HMGXB4, HMOX1, HNRNPA1, HNRNPAB, HNRNPD, HNRNPH3, HNRNPL, HNRNPM, HNRNPU, HOMER3, HOOK3, HPCAL1, HPRT1, HPS1, HRAS, HRH1, HSD17B10, HSF1, HSP90AA1, HSP90AB1, HSPA13, HSPA1B, HSPA2, HSPA4L, HSPA5, HSPA9, HSPG2, HTRA2, HUWE1, IARS2, ICE1, IFIT2, IFIT3, IFIT5, IFITM2, IFNGR2, IFRD1, IFRD2, IFT122, IFT172, IFT20, IFT52, IFT54, IFT56, IFT70A, IGF2BP2, IGF2BP3, IGFBP3, IKZF4, IL18, ILF2, ILKAP, INCENP, INPP4B, INPP5B, INPP5K, INSIG2, INTS1, INTS11, INTS2, INTS6, IPO11, IPO5, IQGAP1, IQGAP3, IRAK1, IRF1, IRS2, ISOC1, ITGA5, ITGA6, ITGAE, ITGB1, ITGB1BP1, ITGB2, ITGB3BP, ITGB4, ITPRID2, ITPRIP, ITSN2, IVNS1ABP, IWS1, JAK1, JARID2, JMJD6, JUN, KAT6A, KAT7, KCTD11, KCTD15, KCTD2, KCTD20, KCTD9, KDM1A, KDM4A, KHDRBS3, KIAA0586, KIF11, KIF13A, KIF18B, KIF22, KIF23, KIF4A, KIF4B, KIFBP, KIFC1, KIN, KIRREL1, KLC2, KLF6, KLF7, KMT2A, KMT2D, KMT2E, KNSTRN, KPNA1, KPNA2, KPNA3, KRIT1, KRR1, KRT8, KRT80, LACTB, LAGE3, LAMB1, LAPTM4A, LARP1, LARP4, LARP4B, LASP1, LBR, LDHA, LDLRAD3, LEMD2, LGALS1, LHFPL6, LIG1, LIG3, LIMA1, LIMCH1, LIN54, LLPH, LMF2, LMNA, LMNB1, LMNB2, LMO4, LMO7, LNPK, LONRF1, LPAR1, LPIN1, LPP, LRATD2, LRCH1, LRCH3, LRIF1, LRIG1, LRP4, LRRC23, LRRC37B, LRRC47, LRRCC1, LRRFIP1, LRRK1, LSM10, LSM2, LSM6, LSM8, LTBP4, LTN1, LTO1, LY6E, LYRM4, LYST, MACF1, MACROH2A2, MAD1L1, MAFF, MAGED1, MAGOH, MAGOHB, MAN2A1, MANEAL, MANF, MAP2K3, MAP3K6, MAP4, MAP4K4, MAP4K5, MAPK7, MAPK8, MAPKAP1, MARCHF8, MAT2A, MATN2, MBD1, MBNL2, MBOAT1, MCFD2, MCM10, MCM3, MCM5, MCM6, MCMBP, MCUB, MDFIC, MDM4, ME3, MEAK7, MECR, MED10, MED13L, MED14, MED15, MED24, MED30, MED31, MED8, MED9, MEF2D, MET, METTL16, METTL21A, METTL2A, METTL3, METTL8, MFN2, MGA, MGLL, MGME1, MICAL2, MICAL3, MICALL1, MID1, MIEF1, MIER1, MIS18BP1, MKI67, MKS1, MLLT10, MLPH, MLX, MMGT1, MMP14, MMS19, MOCS2, MOCS3, MON2, MORC2, MORF4L2, MPDU1, MPV17, MRPL11, MRPL13, MRPL14, MRPL15, MRPL17, MRPL3, MRPL36, MRPL39, MRPL51, MRPL58, MRPS10, MRPS12, MRPS15, MRPS22, MRTFA, MSH2, MSH6, MSL3, MSLN, MTA2, MTCH1, MTCL2, MTDH, MTG2, MTNAP1, MTOR, MTR, MTRFR, MTRR, MTX2, MUL1, MVB12A, MVB12B, MVP, MXRA8, MYADM, MYBBP1A, MYBL2, MYC, MYCBP2, MYDGF, MYEOV, MYG1, MYL9, MYLK, MYO10, MYO1B, MYO1C, MYO5A, MYO9B, MZT1, MZT2A, NAA10, NAB1, NABP1, NABP2, NAP1L4, NARF, NAV1, NAV2, NAV3, NBAS, NBPF1, NCAPG, NCAPH2, NCBP3, NCKAP1, NCKAP5L, NCOA6, NCOR1, NCOR2, NDC1, NDC80, NDE1, NDEL1, NDST1, NDUFA1, NDUFA12, NDUFB11, NDUFV3, NEDD1, NEDD4L, NEIL2, NEIL3, NEK2, NEK6, NEK7, NELFE, NEMF, NEMP2, NENF, NET1, NEURL4, NF2, NFE2L3, NFIL3, NFKB1, NFKB2, NFKBIB, NFU1, NFYB, NFYC, NGDN, NHP2, NIBAN2, NIF3L1, NIN, NIPAL3, NKAP, NKAPD1, NLE1, NLRP1, NME1, NME4, NME6, NMI, NMT1, NOAZFP, NOC2L, NOC3L, NOC4L, NOL10, NOLC1, NOM1, NONO, NOPCHAP1, NOTCH2, NPAS2, NPEPPS, NPM1, NR1H2, NR2C2AP, NR2F2, NRAS, NRBP1, NRDC, NRF1, NRGN, NRM, NRSN2, NSD1, NSD2, NSDHL, NSUN2, NT5C, NT5E, NTPCR, NUAK1, NUB1, NUDC, NUDT1, NUDT21, NUDT3, NUFIP2, NUP107, NUP155, NUP160, NUP205, NUP62, NUP93, NUTF2, OBI1, OLA1, OPA1, ORC2, ORC5, OS9, OSBPL3, OSBPL8, OTUB1, OXA1L, OXSR1, P3H1, P3H2, P4HB, PAAF1, PABIR2, PABPC1, PABPC1L, PABPC3, PABPC4, PACS1, PACSIN3, PAK2, PALS2, PANK4, PAPSS2, PARD3, PARVA, PASK, PATL1, PBDC1, PBK, PCBP1, PCBP4, PCGF5, PCID2, PCIF1, PCNA, PCNT, PCNX3, PCSK7, PDCD5, PDCD6, PDCD7, PDE12, PDGFA, PDIA5, PDIA6, PDK1, PDLIM5, PDRG1, PEA15, PEAR1, PEMT, PES1, PEX14, PEX26, PFDN1, PFDN5, PFDN6, PFKFB3, PFKFB4, PFKL, PFKP, PFN1, PFN2, PGAM1, PGAM5, PGK1, PGLS, PGM2, PGPEP1, PGS1, PHACTR4, PHC2, PHF10, PHF14, PHF19, PHF20L1, PHF3, PHGDH, PHKB, PHLDB2, PHRF1, PICALM, PIDD1, PIEZO1, PIGA, PIGT, PIGU, PIK3CD, PIMREG, PINK1, PIP4K2A, PITPNM2, PITRM1, PKM, PKN3, PLAAT3, PLAU, PLBD1, PLCB2, PLCE1, PLEC, PLEKHA5, PLEKHM2, PLIN2, PLK2, PLK3, PLOD3, PLP2, PLRG1, PLS3, PMM1, PMP22, PNMA2, PODXL, POFUT4, POLA2, POLE, POLE4, POLH, POLK, POLQ, POLR1B, POLR1E, POLR1F, POLR2D, POLR2J, POLR3B, POLR3F, POLR3G, POP5, POP7, PORCN, POU2F1, PPIE, PPIL2, PPIP5K2, PPM1D, PPM1F, PPM1G, PPP1CC, PPP1R14B, PPP1R18, PPP1R3B, PPP1R9B, PPP2CB, PPP2R1A, PPP2R3A, PPP2R5D, PPP6R1, PPRC1, PQBP1, PRC1, PRDM11, PRELID1, PRIMPOL, PRKAG2, PRKAR1A, PRKAR2A, PRKAR2B, PRKCA, PRKCE, PRKX, PRMT1, PRMT2, PRMT5, PRNP, PROCR, PRPF3, PRPF40A, PRPF6, PRPF8, PRPS1, PRPS2, PRPSAP1, PRR5L, PRRC1, PRRC2C, PRRG1, PSD3, PSMA1, PSMC2, PSMD1, PSMD11, PSMD14, PSMD2, PSMD4, PSMD6, PSMD7, PSMG4, PTAR1, PTDSS2, PTP4A1, PTPN14, PTPN21, PTPN23, PTPRM, PTPRS, PUF60, PUM2, PUM3, PURA, PVR, PWP1, PWWP2A, PXK, PXN, PYGB, PYGL, QKI, QSER1, QTMAN, QTRT2, R3HCC1, R3HCC1L, RAB11FIP5, RAB1B, RAB22A, RAB32, RAB3GAP1, RAB5C, RAB7A, RAB8B, RABGAP1L, RAC2, RACGAP1, RAD18, RAD51AP1, RAD51D, RAD52, RAI14, RALA, RALB, RALY, RAN, RAP1GAP2, RAP2B, RAPH1, RASA3, RASAL2, RASSF1, RB1, RBBP7, RBL1, RBM12, RBM12B, RBM19, RBM22, RBM28, RBM41, RBM43, RBM45, RBM6, RBMX2, RBMXL1, RBPMS, RCC2, RDX, RECQL4, RECQL5, RELB, RER1, REXO2, REXO5, RFC2, RFC3, RFC5, RFNG, RFT1, RFWD3, RGMB, RHBDD1, RHEB, RIC8A, RIN1, RIN2, RIN3, RIOK1, RIOX2, RIPK2, RIPK4, RIPOR1, RLIG1, RLIM, RNASEH2A, RNASEH2B, RNASEH2C, RND3, RNF111, RNF181, RNF19A, RNF2, RNF20, RNF213, RNF216, RNF8, RO60, ROBO3, RPA2, RPAP3, RPE, RPF1, RPIA, RPL10, RPL10A, RPL13, RPL14, RPL19, RPL23, RPL26, RPL26L1, RPL36AL, RPL5, RPLP2, RPN1, RPP30, RPS18, RPS19, RPS19BP1, RPS27L, RPS29, RPS3, RPS5, RPS6KA4, RPS6KA5, RPS7, RPTOR, RRAGC, RRAS2, RRM2, RRM2B, RRP1, RRP12, RRP15, RRS1, RSBN1, RSL24D1, RSU1, RTCB, RTF2, RTN4, RTRAF, RUNX1, RUNX2, RXRB, RXYLT1, S100A10, S100A11, S100A16, S100A6, SAAL1, SACK1D, SACS, SAE1, SAFB, SAMD4B, SAMD9, SAMM50, SAMTOR, SAP30BP, SARS1, SASS6, SAXO6, SBF2, SCFD2, SCLT1, SCRIB, SCRN1, SDC1, SDC4, SDCCAG8, SDHB, SEC11C, SEC14L1, SEC14L2, SEC22C, SEC24D, SEC31A, SEC61A1, SEC61G, SEL1L, SELENOH, SELENON, SEMA3C, SENP1, SEPHS1, SEPTIN11, SEPTIN7, SEPTIN8, SEPTIN9, SERINC2, SERPINA1, SERPINB6, SERPINB8, SERPINE1, SERPINE2, SERPINH1, SESN2, SF1, SF3B2, SFPQ, SFR1, SFSWAP, SFXN3, SFXN4, SGK1, SGMS1, SGO2, SH2B3, SH2D4A, SH3BGRL3, SH3BP5L, SH3GLB1, SH3KBP1, SH3RF3, SH3TC2, SHC1, SHISA5, SHMT2, SIK1, SIKE1, SKIC2, SKIL, SLC10A3, SLC12A4, SLC15A4, SLC16A2, SLC16A3, SLC19A1, SLC1A4, SLC20A1, SLC25A3, SLC25A37, SLC25A5, SLC27A1, SLC27A4, SLC29A1, SLC2A1, SLC30A4, SLC35B1, SLC36A4, SLC38A1, SLC38A2, SLC38A9, SLC39A10, SLC39A13, SLC9A7, SLF2, SMAD5, SMARCB1, SMARCC1, SMARCD1, SMC6, SMG9, SMIM12, SMIM29, SMIM30, SMPD4, SMS, SMTN, SMUG1, SMURF1, SMYD3, SMYD5, SNAPC1, SND1, SNRNP200, SNRNP48, SNRPB2, SNRPF, SNRPG, SNX16, SNX19, SNX2, SNX24, SNX33, SNX4, SNX6, SNX8, SOAT1, SOCS3, SOCS5, SORBS2, SORBS3, SOS1, SOS2, SOX13, SOX9, SP100, SP110, SPAG7, SPAG9, SPARC, SPATS2, SPATS2L, SPC24, SPDL1, SPRY2, SPRY4, SPRYD3, SPTBN1, SQOR, SRA1, SRGAP1, SRI, SRM, SRP19, SRP68, SRPRB, SRRT, SRSF1, SRSF3, SSBP4, SSH2, SSR2, SSR3, SSRP1, ST3GAL4, ST6GAL1, STARD13, STARD4, STARD9, STAT3, STEAP1, STEEP1, STK10, STK25, STK3, STK32C, STK40, STMN1, STOM, STRAP, STX4, SUGP2, SUMF2, SUMO3, SUPT16H, SUPT3H, SUPT6H, SVIL, SVIP, SWAP70, SYDE2, SYNE2, SYS1, SZT2, TAB1, TACO1, TAF11, TAF1B, TAF3, TAF9B, TAGLN2, TAMM41, TAP1, TAP2, TASOR2, TBC1D15, TBC1D2, TBC1D23, TBC1D31, TBCB, TBCC, TBCD, TCEAL4, TCF19, TCOF1, TCP11L1, TCTN2, TDP2, TEAD4, TECPR1, TEFM, TENT2, TENT4A, TEX2, TEX261, TEX30, TFAP4, TFDP1, TFE3, TFIP11, TGFB1I1, TGIF2, TGM2, THAP12, THAP3, THBS1, THOC2, THOC5, THRAP3, THSD4, THUMPD2, TIAM1, TIMELESS, TIMM10, TIMM50, TIMP1, TIMP2, TK1, TLN2, TM4SF1, TM7SF3, TMBIM1, TMCC3, TMCO1, TMEM101, TMEM107, TMEM109, TMEM11, TMEM126A, TMEM138, TMEM147, TMEM168, TMEM170B, TMEM177, TMEM218, TMEM237, TMEM39B, TMEM44, TMEM65, TMEM97, TMSB10, TMSB4X, TNFAIP1, TNFAIP2, TNFRSF10B, TNFRSF1A, TNPO1, TNS3, TOM1L2, TOMM22, TOMM40, TOMM70, TONSL, TOP1, TOP2A, TOP3A, TOR3A, TP53, TP53BP2, TP53INP1, TPI1, TPM1, TPM2, TPM3, TPM4, TPR, TPRKB, TPST1, TRADD, TRAF2, TRAF6, TRAIP, TRAM2, TRDMT1, TRIM14, TRIM27, TRIM35, TRIM5, TRIM6, TRIM65, TRIO, TRIP10, TRIP12, TRIP6, TRMT2A, TRMT2B, TRMT6, TRMT61A, TRMU, TRNP1, TRPC1, TRPC4AP, TRRAP, TSC22D2, TSLIG3A, TSLIG3C, TSPAN14, TSPO, TSR1, TSSC4, TTC19, TTC21B, TTC27, TTC31, TTC33, TTC7B, TTF2, TTL, TTLL4, TTLL5, TTLL7, TTYH3, TUBA1A, TUBA1B, TUBA1C, TUBB, TUBB2A, TUBB6, TUBE1, TUBGCP2, TUBGCP3, TUFT1, TULP3, TUSC2, TXLNG, TXNDC15, TXNDC9, TXNL4B, TXNRD2, U2AF1, UACA, UAP1, UBAP2L, UBASH3B, UBE2C, UBE2D2, UBE2E3, UBE2G1, UBE2H, UBE2J2, UBE2L6, UBE2S, UBE2Z, UBE3C, UBL3, UBLCP1, UBR4, UBR5, UBXN1, UCHL5, UGCG, ULK2, UPF1, UPF2, UQCRFS1, USF1, USP1, USP13, USP21, USP22, USP31, USP36, USP39, USP48, UTP11, UTP6, VAC14, VAMP2, VARS1, VCL, VDAC1, VDAC3, VEZT, VIRMA, VKORC1L1, VOPP1, VPS13B, VPS13D, VPS25, VPS26B, VPS28, VPS36, VPS37B, VPS50, VPS51, VPS52, VPS54, VRK1, WASF2, WDFY1, WDFY2, WDHD1, WDR1, WDR11, WDR3, WDR33, WDR35, WDR36, WDR43, WDR45B, WDR46, WDR47, WDR74, WDR76, WDR81, WEE1, WIPI1, WIZ, WNK1, WNT3, WRAP53, WRN, WWC2, WWTR1, XPNPEP1, XPO1, XPO5, XPO7, XPOT, XRCC1, XRCC4, XRCC5, XRN1, XRN2, YAF2, YARS2, YBX1, YEATS2, YEATS4, YIF1A, YIPF5, YLPM1, YWHAE, YWHAQ, YWHAZ, YY1AP1, ZBTB11, ZBTB17, ZBTB18, ZBTB21, ZBTB38, ZBTB9, ZC3H12C, ZC3H13, ZC3H14, ZC3H3, ZC3HC1, ZCCHC9, ZFAND2A, ZFAND3, ZFP36L1, ZFP36L2, ZFR, ZKSCAN5, ZKSCAN8, ZMAT2, ZMAT3, ZMYM1, ZNF101, ZNF146, ZNF180, ZNF185, ZNF212, ZNF217, ZNF219, ZNF22, ZNF232, ZNF239, ZNF260, ZNF268, ZNF274, ZNF280C, ZNF292, ZNF318, ZNF343, ZNF367, ZNF37A, ZNF384, ZNF449, ZNF45, ZNF462, ZNF473, ZNF480, ZNF507, ZNF512, ZNF514, ZNF532, ZNF544, ZNF579, ZNF584, ZNF587B, ZNF622, ZNF654, ZNF655, ZNF714, ZNF746, ZNF777, ZNF780B, ZNF830, ZNF84, ZNF875, ZNHIT6, ZNRD2, ZPR1, ZSCAN25, ZSWIM4, ZSWIM8, ZW10, ZWILCH, ZXDB, ZYX, ZZEF1
